Paper: PMC8638512
Gene lists read by software from the paper's tables and supplementary files (Rummagene). Names were converted to human gene symbols, whatever the organism studied; row order is not kept.

Column: 13020_2021_Article_540.nxml--Name
Caption: international control in SH-SY5Y cells. Relative mRNA expressions were calculated using the 2−ΔΔCT method [**1**]  The primer sequence of hippocampusInRIRS2GSKGLUT1HK-1COXIVATPaseAMPKGAPDH
Genes (6): TAC4 GAPDH COX4I1 DNAH8 IRS2 SLC2A1
